Paper: PMC11472570
Source: Rummagene, which extracts columns of genes from supplementary tables. Genes are given as human symbols even where the study used another organism, and not in the table's order.

Column: cdr-7-34.nxml-Table_2-Target
Genes (21): SOX2 PTEN USP47 ULK1 MYC ATG9A MT-CO3 AGO2 SOX4 ABCB1 PTCH1 ZEB1 ARNT2 HMGB1 ATXN3 FOXD1 ATG2B NQO1 KDM5C FOXQ1 SPAG9

Column: cdr-7-34.nxml-Table_3-Target
Genes (5): STAT3 MCM5 LDHA EZH2 ACLY

Column: cdr-7-34.nxml-Table_4-circRNA
Genes (6): EIF6 IPO7 CRIM1 WDR37 AP1M2 PARD3
